Paper: PMC8608767
Source: Rummagene, which extracts columns of genes from supplementary tables. Genes are given as human symbols even where the study used another organism, and not in the table's order.

Column: 198_2021_6024_MOESM6_ESM.docx-0-TWAS_significant_genes_with_strong_evidence_of_two_distinct_causal_variants_1
Caption: inflated than PP4; see QQ plot in Supplementary Figure 4. The results showed that **1**  (DOCX 38 kb)
Genes (80): SUPT3H AMT HINT3 NEIL2 NCKAP1 FGFRL1 IHO1 RNF212 MEAF6 PPP1CB NFATC1 C1orf105 RGS9BP MARCO NCKIPSD ANKRD27 TIMM22 TMED10 LNPK G6PC3 RHPN2 VNN2 PGAP6 TPCN2 AKAP7 RMND1 WDSUB1 MAP2K5 UVSSA MST1R GPATCH1 CERS5 SF3A3 SRP54 GGT7 TMEM218 PKDREJ KYAT3 GDPGP1 RNPS1 XKR9 UBA7 ASB16 CLYBL KLC1 NUDC IBSP ACP2 CTSB SMAD3 IGHMBP2 ASPSCR1 ACSF3 INSIG2 XRCC3 MAP3K11 RPS12 TRMT61B FRZB SLC11A2 COA8 BNC2 DOP1A RIMS1 ERGIC2 TP53I13 AKAP11 EPDR1 WDR6 RBM6 SPTBN1 CEP89 MFHAS1 MTMR9 FBXL22 DOCK9 MAP1LC3A TAX1BP1 ZNF774 ST7L

Column: 198_2021_6024_MOESM12_ESM.docx-0-Gene
Caption: were not found to be enriched by the TWAS, as shown in Supplementary Table **7**  (DOCX 33 kb)
Genes (75): PRELID3A RELT GTF2IRD2 CTSZ MYH14 EIF3E KLHL18 LTF WDR59 SLC16A10 LRRCC1 LTB4R2 HFE ZNF837 DHRS4 LHFPL2 TMEM220 PPP3CC MSC LIN54 SLC25A39 PITRM1 PTPN21 ZNF783 SGTA ERAP1 ABLIM2 GEMIN7 ASB18 LSM7 SUMO2 MAGEF1 RPUSD1 ADI1 RFFL KLHL29 MAT2B CPE OLFML2A EZR FAT2 TTLL3 KDM3B NOC4L ELAPOR2 SH3TC2 TOP2B OGDHL FKBP7 OSCAR PXYLP1 DCLK1 ZNF90 NME7 NLRC3 LAMC3 TIPARP NANS FGFBP2 CCT3 BNC2 STOML1 FNTB PELO NUPR2 SLC25A42 CYP21A2 PSMA4 TGM1 PREX2 TDRD3 MIMS2 AIDA NIM1K LRP8

Column: 198_2021_6024_MOESM9_ESM.docx-0-VarElect_-_Indirect_association_with_osteoporosis
Caption: genes (Supplementary Table 3) were “directly” associated, 83 genes were “indirectly” associated (Supplementary Table **4**)  (DOCX 112 kb)
Genes (80): ACP2 HINT3 PCGF2 MAP3K11 TIMM22 LRRC37A2 CCDC12 SSBP4 EDEM2 NCKAP1 MOV10 DDX17 TMEM218 RBM6 UTP11 PGAP6 ASPSCR1 GGT7 RAC3 NUDC XRCC3 ZCWPW1 ADCY4 PILRA WDR6 ZNF774 JMJD4 TSC22D4 MAP2K5 SNAP47 TP53I13 LRRC45 TRMT61B NBEAL2 ATE1 SIX6 ST7L MEAF6 ARL17A ACSF3 TAX1BP1 VMA12 MRPL21 SRP19 JOSD1 RIMS1 HSP90B1 UVSSA PROCR CCDC116 CEP89 GTPBP1 ELMO3 CERS5 MLH3 NEIL2 FKRP NCKIPSD DCAF16 TMEM258 KANSL1 GDPGP1 PILRB AMT TRMT61A RGS9BP NFATC4 PKDREJ ERGIC2 ASB16 FBXL22 UFSP1 VNN2 CBY1 MPHOSPH9 WDSUB1 RNPS1 DIP2B ANKRD27 KCTD9

Column: 198_2021_6024_MOESM9_ESM.docx-0-VarElect_-_Indirect_association_with_osteoporosis_1
Caption: genes (Supplementary Table 3) were “directly” associated, 83 genes were “indirectly” associated (Supplementary Table **4**)  (DOCX 112 kb)
Genes (182): GFI1 JUN NR3C1 COL1A1 NFATC1 LMNA GHR LIMK1 IRF5 NUTM1 CALCA IGF1 PEX6 PRKACA TP53 EP300 CALCR TERT COL1A2 GSR ESR1 MAPK8 GAPDH TRAF6 INS AHR GATA1 LHX8 RELA NHERF1 GJA1 TGFB1 SLC11A2 SMAD3 ATF1 ALPP DDOST PEX19 DDX4 IL1B PEX1 LAP3 IFT122 OPA1 TNF LHX4 SMPD1 HOXC8 WNT1 IL6 HNF4A HLA-B TGFBR2 VCP RTEL1 EGR2 RPL11 MST1 APTX JUND P3H1 GNRH1 TNFRSF11B DLL1 WNT3A ACHE PEX5 MAPK3 B2M CYP27B1 CRTAP FMR1 OFD1 GAST MAP3K1 LRP5 SRC PRKAR1A RUVBL1 LIG3 ATP6V1G1 HLA-A SLC34A1 STAT3 AR SEC24D RBPJ COMMD1 LAMA3 SNRPN ERCC8 FOS TCF3 WRN ERCC6 CRIPTO PPARG PPIB GNAI2 CTNNB1 CDC73 NHP2 MAPT ZIC3 HOXC4 NR6A1 SIL1 FADS2 CDX2 APOE ETS1 SOX9 PGAP3 MRPS22 GNAS VAMP7 SP1 STK11 CREB1 CALR IL12A CYP19A1 NUP107 TNFRSF11A TNFSF11 SRY RGS1 PHGDH SLC35F1 PCNT IER3IP1 ACP5 ESR2 BMP2 HOXC5 USB1 NSD1 BMP4 GNB1 MECOM ATF6 PTK2B ATP5PO CYP24A1 COL7A1 FOXO1 CD36 VDR HAUS7 FEN1 ALPL GGT1 CREB3L1 POU2AF1 CYP17A1 IL17RD ERCC2 ATP6V0A2 SLC7A7 NOTCH1 TRAF1 ALB DKK1 PDLIM4 IL7 PTH1R TBX1 NSD2 RUNX2 HOXC6 STAT1 NOTCH2 NBN TCIRG1 POU2F1 POLB BAZ1B HELLS SH3PXD2B UFSP2 SMS AAAS

Column: 198_2021_6024_MOESM11_ESM.docx-0-The_biological_function_of_15_DEGs
Caption: Among them, 11 genes were not discovered by the GWAS, and these included SLC11A2, G**6**  (DOCX 18 kb)
Genes (14): GPATCH1 MAP1LC3A NCKAP1 G6PC3 SPTBN1 ISYNA1 MAP2K5 MTMR9 SLC11A2 DPP8 DOP1A PCGF2 HSP90B1 TP53I13

Column: 198_2021_6024_MOESM7_ESM.docx-0-TWAS_significant_genes_with_strong_evidence_of_a_single_causal_variants_1
Caption: on gene expression. The following four biological patterns were identified by the TWAS (Fig. **2**)  (DOCX 35 kb)
Genes (75): EDEM2 KCTD9 PILRA SIX6 PELO NBEAL2 DCAF16 CBFB FADS1 CYBRD1 IQGAP1 ATF1 RETREG3 ISYNA1 MOV10 FLCN C14orf39 MGMT MMP16 PAPSS2 DDX17 SRP19 TSC22D4 FAM110D RGCC MLH3 CD44 CFAP100 CCDC116 IGDCC4 SSBP4 ELMO3 PILRB CELSR2 GTPBP1 EIF2B2 UFSP1 RAC3 NOS1AP JMJD4 FEN1 USP31 LRRC37A2 HSP90B1 ATRIP SNAP47 TRMT61A CCDC12 JOSD1 CBY1 NFATC4 FKRP LRRC45 PCGF2 PROCR KMT5A ZCWPW1 MPHOSPH9 EPRS1 ARL17A HSPA4 ATE1 DIP2B SLC5A11 ADCY4 TMEM258 DPP8 ITIH4 ZBTB38 ZNF638 CRHR1 THBS3 UBE2L3 PLEKHM1 KANSL1

Column: 198_2021_6024_MOESM8_ESM.docx-0-VarElect_-_Direct_association_with_osteoporosis
Caption: For 15**3**  (DOCX 20 kb)
Genes (20): CBFB EIF2B2 SLC11A2 ATRIP PLEKHM1 CD44 AKAP7 CTSB MAP1LC3A MST1R CRHR1 MARCO FADS1 UBA7 ATF1 EPRS1 G6PC3 FEN1 IBSP IHO1

Column: 198_2021_6024_MOESM13_ESM.docx-0-Closest_gene
Caption: and the TWAS-enriched genes in all significant GWAS regions, as shown in Supplementary Table **8**  (DOCX 37 kb)
Genes (52): LEKR1 SOST KREMEN1 EN1 WLS SPTBN1 WNT4 IDUA SBNO2 EYA4 MIMS1 MBL2 CADM1 BMP4 STARD3NL CPED1 ERC2 CCDC170 AHNAK CYP19A1 TRPS1 RHPN2 FAM3C LRP5 ZBTB40 RSPO3 EPDR1 SFRP4 DOCK9 HDAC5 SMG6 CTNNB1 AQP1 BCAS3 MEPE CREB5 TPCN2 SEM1 FMN2 MARK3 JAG1 TMEM135 EMP1 ESR1 FGFRL1 FZD7 WNT1 PTS LRP4 SEPTIN5 INSC SUPT3H

Column: 198_2021_6024_MOESM13_ESM.docx-0-TWAS_Sig_Gene
Caption: and the TWAS-enriched genes in all significant GWAS regions, as shown in Supplementary Table **8**  (DOCX 37 kb)
Genes (56): SUPT3H WSCD1 CTNNB1 NEIL2 WNT5B TIPARP ASRGL1 INMT CNIH1 MARCO CDC42 GPX4 PPIL3 MIMS1 CADM1 CPED1 GPATCH1 C16orf89 DOCK9 ANKEF1 RMND1 ASAH2B FGFRL1 METTL22 GALNT4 MFHAS1 SPTBN1 TECPR2 CRLS1 IDUA RHPN2 ZBTB40 AKAP11 LIAT1 EML4 RRAS2 GNB1L OSBPL3 PITRM1 RPS12 IBSP CCDC66 ARHGAP1 OPN3 TMX4 DRC2 RAB38 CYB5D2 LAMA2 EPDR1 DLX6 EN1 GLDN TPCN2 LIN7C EMP1
